Paper: PMC10980115
Source: Rummagene, which extracts columns of genes from supplementary tables. Genes are given as human symbols even where the study used another organism, and not in the table's order.

Column: media-1.xlsx-MICUSeq_Data_Filtered_Clean_Spl-Causal_Gene
Genes (112): KRIT1, STAT1, SMAD3, ACVRL1, GABRA5, WDR11, SYK, LMNA, MYLK, TSC2, TNNT2, MYBPC3, REN, SLC26A3, CDKN1B, TNFAIP3, SCN5A, NF1, NBN, TSHR, FLT4, PKP2, NOTCH3, FBN1, SDHD, PLN, BRCA2, TOR1A, GAPVD1, KMT2C, SORL1, COL3A1, CFTR, COL5A1, CREBBP, GTPBP3, MYPN, DNAH9, TRIO, HCN1, CACNA1S, TBX19, PTEN, RRAS, KIF22, COL5A2, TTN, CRELD1, SLC25A24, RAF1, SDHB, PTCH1, SCNN1G, BLNK, FOXC2, RBM20, KIF20A, MFAP5, APC, UROD, PMS2, FLNC, TGFBR1, HCN2, BAG3, BMPR2, FHOD3, ALPL, VHL, PKHD1, LDLR, ACTG2, CLCN2, MYL2, PDX1, MSH6, PRNP, DMD, LZTR1, COL4A3, PDE11A, SCN1A, LORICRIN, DHCR7, PKD1, SLC3A1, COL4A5, TNNI3K, PROS1, PALB2, FH, STK36, MEFV, GATA6, COL1A2, RBCK1, RBMX, RYR1, INF2, TTR, NOTCH2, MYL3, SMAD6, BICRA, TGFBR3, ABCC8, MYH7, TNFRSF1A, BRAF, HNF1A, CFAP300, TGFBR2
